Source: Rummagene, which extracts columns of genes from supplementary tables. Genes are given as human symbols even where the study used another organism, and not in the table's order.

Genes (239): IRX5, SALL4, FOXM1, SOX7, GATA1, BATF3, SREBF2, GFI1, FOXJ2, STAT2, MAZ, CREB1, E2F6, ARID5B, ZNF143, NR2C1, ESRRB, ERF, BATF, FOXK2, MAFK, MNT, KLF1, SOX15, ATF1, ELK1, ELK3, RELA, ZNF250, ZNF75A, ERG, E2F3, ZFX, NFE2L1, STAT5B, E2F4, JDP2, CBFB, FOXJ3, FOXD3, STAT1, DDIT3, ZNF467, E2F7, IRF3, SP3, VDR, FOXK1, NFATC2, ZNF335, USF2, ZNF354A, IRF9, PRDM4, POU3F1, CEBPA, JUN, ZNF257, RUNX1, STAT6, KLF12, IRX2, EBF1, HSF4, ZNF524, MAFG, MZF1, YY1, TGIF2, RUNX3, SOX18, TFCP2, SP2, NFIA, NHLH1, NFATC1, CEBPG, NRF1, ATF3, ETV4, IKZF1, ETV5, FOXP1, SMARCA5, MBD2, SNAI1, SOX8, IRF7, ZNF121, MECOM, IRF8, ZNF528, GABPA, NFAT5, ZBTB17, THAP11, RBPJ, ZNF382, RFX2, HOMEZ, ELF4, MECP2, ZNF740, IRF4, MLX, ZFP57, ZNF713, DBP, RFX1, ARNT, ELF1, HSF2, MGA, HLF, CREB3, KLF16, CREB3L2, ZBTB49, ARID5A, RUNX2, ZNF8, TGIF1, ESRRA, ETS2, GATA3, ZNF76, FLI1, ZNF264, E2F1, BCL11A, ZBTB48, IRX3, ZNF549, ETV2, NR3C1, ZNF770, BCL6B, TCF4, ZNF341, ZSCAN22, TAL1, CENPB, SP1, ZEB1, LYL1, GMEB2, NFE2L2, TCF3, NFIL3, ZNF24, POU2F1, ZSCAN31, REL, NFATC3, TFDP1, ZNF85, FOSL2, KLF13, ATF7, NFIC, TFAP2A, SMAD2, JUND, HLTF, MYB, GFI1B, STAT3, FOXO4, ELK4, NR6A1, POU2F2, HIC2, TCFL5, TP53, SPIB, SOX4, TFE3, FOSL1, REST, ATF6, ZNF784, GATA2, ETV3, MEF2A, IRF1, RORB, SPI1, FOXO1, MXI1, NFIX, MEF2D, PKNOX1, ZBTB14, ZNF350, THRB, POU4F1, NFE2, MLXIP, MTF1, KLF6, ELF2, PRDM5, MAX, CEBPB, NFKB1, ZNF384, FOS, NFIB, ZNF263, ZNF586, CTCF, MYBL1, ZNF423, FOXO6, RFX5, IRF2, MYBL2, ZBTB7A, CREM, ZNF317, JUNB, SREBF1, SPDEF, TEAD4, ZNF667, STAT5A, AIRE, TCF12, SMAD4, ZNF410, RORC, FOSB, ZNF768, ZNF134, ZNF394, VEZF1, ETV6, TAF1, PATZ1
Column: sciadv.adw3110_sm.pdf-0-NR4A2

Genes (5): STAT5B, NFE2, HSF4, THRB, FOSL1
Column: sciadv.adw3110_sm.pdf-176-ATF3

Paper: PMC12513440
